Gene lists read by software from the paper's tables and supplementary files (Rummagene). Names were converted to human gene symbols, whatever the organism studied; row order is not kept.

Genes (6): MLH1, MSH2, MSH3, MSH4, MSH5, MSH6
Column: 40880_2016_175_MOESM1_ESM.xlsx-Table_S1-Supplementary_Table_S1_Associations_between_37_MMR_SNP_and_platinum-based_chemotherapy_toxicity_Original_Dates_Analysis

Paper: PMC5238520
